Source: Rummagene, which extracts columns of genes from supplementary tables. Genes are given as human symbols even where the study used another organism, and not in the table's order.

Genes (39): ADAMTS9 ANLN APC ASPM BHLHE41 COL12A1 CRB3 DDX23 DEK EGFR EGR1 FEN1 FOXO3 GLS2 HDGF HK2 IFIT2 LDHA MTF1 MYC MYO1C NOTCH1 PARP1 PBX1 PLAU PLK1 PNN RBM14 RDM1 SEC62 SMS SOCS2 SOX2 SPHK2 SPTBN2 TNFRSF1A USP7 WWP2 ZMYM1
Column: medi-105-e46857.nxml-Table_1-Affected_by_Mettl3

Paper: PMC12795010
